Source: Rummagene, which extracts columns of genes from supplementary tables. Genes are given as human symbols even where the study used another organism, and not in the table's order.

Genes (1131): COA3 POLQ ACOD1 NDUFA10 ABAT MPV17L2 RIDA PRODH2 CHPT1 NT5DC2 MPC2 SYNJ2BP AIFM2 PDSS2 ERAL1 MRPS5 ACAA2 COX8A GFM1 NIPSNAP1 FHIT ANGEL2 SARDH SMIM20 ATP5MJ MRPL48 MTCH1 IBA57 GTPBP10 DELE1 AUH TEFM KARS1 LAP3 PTRH2 HIBADH BAK1 ALDH5A1 AIFM1 ALDH1L1 MRPL38 FASN MRPS28 PCBD2 UQCC1 MTARC2 ABCA9 ATP5MC2 GCSH FKBP8 MICU2 MYO19 MCCD1 SLC25A34 HINT1 NSUN4 TARS2 MRPS23 DBT MT-CO3 ACADS COX6A2 SMDT1 GATD3 OSBPL1A TIMM8A UCP1 CPS1 ACOT11 GOT2 PRORP LYPLAL1 PRIMPOL CA5A PDE2A MRPS26 MRPS34 ACOT7 HADHA TIMM29 TMEM143 SUGCT ECHDC1 PXMP2 DLD PRDX3 MECR TMEM65 COX8C MRPL22 SPRYD4 KYAT3 MRPL35 COX14 ATAD1 COX5A MIEF1 UQCRC2 IVD NUDT2 CRAT CMC4 BOLA3 ACCS ATP5F1D FDX1 AKR1B10 ARMC10 SDHAF2 OGDH AK2 HSCB MARS2 UCP2 PPOX DNM1L OPA1 AGPAT5 SLC25A39 COX16 MRPS7 ALDH2 GLYCTK BOLA1 SUCLG2 TIMM50 NUDT8 MAOA NDUFV1 GLDC TRNT1 TMEM205 CPT1B MIMS2 DECR1 SDHA SDHB NDUFB5 COX6B1 SLC25A5 MPV17 GPD2 PET100 NDUFA1 NTHL1 PDK2 MRPL11 STAR YME1L1 TCAIM CAT TIMM8B LIPT2 TRAP1 PDK4 NDUFB11 NDUFB9 ATAD3A NDUFA7 ABCB7 AASS SFXN4 SLC25A43 TMEM186 COX6B2 POLRMT LARS2 HPDL COX6A1 HSD17B8 NDUFA9 MRM1 CASP8 TXNRD1 AKR7A2 PLD6 SLC25A30 DIABLO OXCT1 OPA3 SLC25A19 NDUFA6 COXFA4L3 AMACR ALAS1 RNASEH1 MMAA PRKN FUNDC1 AKAP1 ETFA TACO1 TMLHE MRPL49 ACSS1 ALKBH1 HIBCH MRPS2 MUL1 PPTC7 ISOC2 SLC8B1 MRPS25 THNSL1 LYRM1 ETFBKMT ATPSCKMT GPX1 SLC25A10 TRMT61B TIMM23 TXNRD2 TRMU CKMT2 ACSF3 MTX1 CRYZ RHOT1 MRPL21 NUDT5 C15orf61 PUSL1 HOGA1 OGDHL NDUFAF5 DTYMK SLC25A40 DHTKD1 MAOB CKMT1B CSKMT MRM3 DNLZ TIMM22 FASTKD2 MIGA2 MFN2 SDHC COASY MRPS22 UQCC2 TIMM44 MRPL50 MTFR1L UQCRFS1 SLC25A21 SDHD ATP5MF SERAC1 ACAA1 SEPTIN4 ACSM1 SLC25A4 COA4 PPIF SPHK2 SLC25A52 HMGCS2 PDHX SLC25A11 FDPS ATP5F1C ACOT9 TOP1MT ATP5MC1 SDHAF4 MRPL15 MRPL23 DNAJC19 ACP6 POLDIP2 SSBP1 ADCK1 CHCHD1 CYB5R3 ATP5MG NGRN PTRH1 MICU1 NIPSNAP3A SLC25A29 YARS2 LDHD CPOX SFXN3 NDUFB2 MTHFD2L MCEE SLC25A12 LETMD1 MGARP MCAT SLC25A16 SFXN2 SLC25A23 MRPL55 KGD4 ACO2 PDHA1 EXOG CHCHD7 NDUFB4 NDUFS8 COQ10B NDUFA11 DHX30 SUOX GFER MRPL37 OCIAD2 DCAKD ACSM3 MT-ND2 MAIP1 NDUFB1 ECH1 HSPA9 SLC25A31 NDUFAF7 HAO2 GTPBP6 COQ3 OTC PDK3 RDH13 RTN4IP1 MTARC1 MT-ATP8 MACROD1 DNAJC15 DHRS7B PMPCA FTH1 DMGDH MRPL41 OXLD1 IDH3G OXR1 NIT2 DMAC1 BCKDHA STYXL1 CHCHD6 ANTKMT BCL2A1 LYPLA1 TRMT1 SDHAF3 ACSS3 ACADSB PUS1 NAXD MRPL39 MRPS24 CYC1 MTG1 DNAJA3 COA6 HADH HINT2 CRY1 GADD45GIP1 RPUSD3 NEU4 DARS2 MRPL9 SLC25A36 FPGS SETD9 MRPL12 MTHFD1L CASP9 GDAP1 CYP11B1 BAD NUDT13 DLAT NDUFAF6 CYP24A1 STOM NDUFS5 AFG3L2 AURKAIP1 NOCT MRPL1 ALAS2 NFS1 MRPL19 BCL2L11 EHHADH BCKDHB ALDH6A1 BCO2 TMEM70 MTO1 PCCB TRUB2 MT-ND4 GLYAT TRIT1 NDUFS1 GLRX5 PNPLA8 PDP2 COQ10A RMDN1 TDRKH PAM16 ATP5MF-PTCD1 CHCHD3 DUT TRIAP1 ATP5PD COQ9 TRMT2B GRHPR MRPL10 FARS2 PANK2 PMAIP1 SDHAF1 CMPK2 ABCB6 OAT MT-ATP6 DHODH MTFMT MRPL57 NIPSNAP3B SIRT3 APOO UQCRB MSRB3 PTGR3 PYCR2 MT-ND6 MCRIP2 THEM5 CLPX BCL2 AKAP10 MRPL44 TFAM FKBP10 PABPC5 OGG1 APOOL COA7 MRPL47 VPS13D PGAM5 MRPL14 MAVS FXN CPT1A PLSCR3 PLGRKT COX4I1 SLC25A28 DNAJC4 TSTD1 NDUFA12 MIX23 SLC25A48 PPM1K LDHAL6B RBFA NT5M ECHDC3 LYRM7 MRPS10 MRRF MPST CYB5B COMT BCL2L13 SPG7 GCAT MRPL51 LACTB2 AMT FTMT MCCC2 AGXT2 TAMM41 ACSL6 PISD COX18 C8orf82 HARS2 NME6 AGPAT4 MSRB2 SLC25A14 COX19 HINT3 ABCD2 SPHKAP TOMM40 SLC25A6 OXSM ARMCX1 MTFR1 HSD17B10 RAB24 TST COA5 HSPD1 DMAC2 MT-CO2 BCAT2 TK2 MRPL45 DGLUCY MPV17L NME3 COQ7 PRDX5 DMPK SLC25A44 AFG1L PDHA2 SOD1 AGXT MRPS9 ACADVL MRPL17 HIGD1A TFB2M TIMM17B CPT2 SLC25A1 SPIRE1 MRPL32 NDUFAF1 ABCD1 ATAD3B COX4I2 ACSF2 MRPS15 MRPL13 ACOT2 MRPL34 CHDH UCP3 SUCLA2 TIMM10B ECHDC2 NNT DNA2 FDXR ARL2 ISCU HDHD3 MTX3 MRPS31 ME2 PHB1 ACAD8 CCDC51 LACTB CYP11A1 STARD7 SLC25A51 MCL1 CA5B FASTKD1 COX7A2 LIPT1 POLG2 HDHD5 PMPCB GPAM MRPL53 PDP1 PRODH METTL5 SLC25A33 NIPSNAP2 HSD17B4 ACLY HIGD2A OSGEPL1 PHB2 ACSM2A MRPS21 MTERF4 SLC25A32 THG1L CARS2 GLRX2 AK4 MRPS14 EFHD1 DHRS4 DMAC2L COX15 GPT2 FASTKD3 MUTYH MTRFR MFF ECSIT METTL17 PC SLC25A37 ABCD3 HTRA2 MMUT MSRA CYCS GTPBP3 MRPL28 ARG2 SLC25A24 SHMT2 MRPL42 ACACA BLOC1S1 GOLPH3 METTL8 UNG MRS2 SLC30A9 ACAD9 HMGCL FIS1 ECI1 CBR4 CDK5RAP1 COA1 EARS2 RFK MIPEP CYP11B2 NSUN3 PRDX2 LDHB PDF SLC25A41 NDUFS2 L2HGDH HCCS CCDC90B COX7B COA8 D2HGDH SLC25A42 IDH3A MCUR1 NDUFB7 ARMCX3 MRPL20 COQ8B SLC25A45 FASTKD4 NUDT19 TOMM20 ACAD11 CYP27A1 BBC3 METTL4 ARF5 NARS2 CISD3 IDH2 DBI PPA2 BOK ACAD10 FAHD1 PGS1 REXO2 PHYH UQCRQ SDSL C5orf63 ECHS1 MCCC1 MRPL58 ATP5PB PDK1 PXMP4 MCUB MRPL4 ACADL TOMM22 SLC25A26 COX7B2 SLC25A25 MT-ND1 TSPO PRXL2A FOXRED1 ELAC2 ATP5IF1 CHCHD10 RDH14 CISD1 SCP2 PRSS35 PARS2 ATP5F1A MRPL40 DHRS1 NLRX1 ALDH18A1 RCC1L AGMAT PDHB CMC1 NDUFS6 HADHB CLYBL AIFM3 PCCA CKMT1A BCKDK COX6C MDH2 NFU1 ATP5MC3 DLST IDE MRM2 NDUFA3 PRELID3A SAMM50 BNIP3L QDPR THEM4 MRPS30 ALDH3A2 PRELID3B TXN2 LONP1 MIMS1 GSTK1 LETM2 CCDC127 COQ4 DDX28 ACACB PTCD2 MRPS17 MIEF2 ETFB NDUFA13 TOMM7 TUFM GUK1 MMAB FMC1 USP30 MRPL54 UQCC4 MTG2 ASPNAT GSTZ1 GHITM GATC ATPAF2 DGUOK NT5DC3 PITRM1 METTL15 MRPS16 MRPS11 PNKD SLC25A27 TOMM40L OXCT2 SUCLG1 ARMCX6 BDH1 FLAD1 MTPAP RSAD1 VWA8 CBR3 HSPE1 LYRM9 PIF1 RTL10 PICK1 PARL FASTK NDUFS7 RPIA NDUFC2 RPUSD4 GUF1 PREPL PEX11B COX7A1 SLC25A35 ADCK5 TMEM177 CHCHD5 GSR NDUFB8 MTERF3 LYRM2 CLPB DNAJC30 BAX CHCHD2 IMMP2L MT-CO1 ATP5PO SLC25A20 NSUN2 NDUFS4 GARS1 ACAT1 MRPL52 UQCRH GATB TOMM6 MICOS10 SLC25A13 MRPS35 GRPEL1 MISO1 MTIF3 COQ8A TRMT10C PYCR1 MRPL33 RMND1 ALDH9A1 NIT1 SPATA19 MTHFS CYP27B1 MLYCD HSDL2 BCL2L2 BCL2L1 VDAC1 ACSL1 FAM162A SLC25A46 FECH FDX2 PLPBP HEMK1 RAB5IF RMDN3 GRSF1 MRPS18C ABHD10 CPT1C ADCK2 PDSS1 MRPL24 ABCB10 SPR CLPP ADCY10 MICOS13 LIAS AARS2 MGST1 CROT SELENOO ENDOG NUDT6 EXD2 PRELID2 NBR1 PTCD3 ALDH1L2 TIMMDC1 MTIF2 GATM ALDH7A1 MRPS12 NDUFB10 GFM2 CRLS1 COX11 MPC1L MCU POLG PARK7 ADHFE1 VDAC3 HEBP1 TOP3A NDUFA5 MRPL46 QRSL1 DAP3 LETM1 MTERF2 NADK2 CS SLC25A22 UQCR11 TWNK ATP5PF NDUFAF4 ECI2 TIMM9 ABHD11 RHOT2 MTRES1 COQ6 BIK FASTKD5 BCL2L10 SARS2 GRPEL2 ATPAF1 MTFP1 TRMT5 CHCHD4 OMA1 COX10 PINK1 IFI27 DHRS2 MPC1 SIRT5 SURF1 COX7C SUPV3L1 PNPO SLC25A47 PRKACA VARS2 STOML2 PRDX4 GCDH PDE12 NDUFS3 COXFA4 MRPL2 BCS1L OCIAD1 MGST3 ATP5F1B STX17 AK3 SIRT4 NME4 FAM185A NDUFA8 NUDT9 PAICS TIMM21 NUBPL MTHFD2 ARMCX2 OXA1L SFXN1 MT-ND4L ACADM COX5B SCO1 ETFRF1 MOCS1 GLOD4 C2orf69 DCXR COX20 LYRM4 MTRF1L NDUFV2 NDUFAF2 ATP5F1E GLUD1 BID MT-ND3 MTRF1 MGME1 CEP89 LRPPRC ACSM5 BNIP3 SERHL2 MALSU1 MRPL18 MRPL43 BPHL TOMM20L MRPL3 MRPS18B UQCR10 SND1 FAHD2A SCO2 NDUFB6 GPAT2 C6orf136 IDH3B PYURF IARS2 ALKBH7 SQOR MMADHC WARS2 SLIRP MARCHF5 AGK NRDC MTCH2 MRPL36 SNAP29 NAXE TOMM34 NIF3L1 FBXL4 DUS2 GLS2 IMMT ROMO1 GPX4 IDI1 MRPS27 TMEM11 PCK2 MT-ND5 PNPT1 MICU3 MRPL16 FUNDC2 NDUFAF3 NLN NDUFB3 ALDH1B1 SLC25A3 ATP5MK MRPS6 MRPL30 NDUFA2 FH NDUFAB1 POLB METAP1D UQCRC1 ISCA1 NAGS CASP3 DNAJC11 UQCC3 HSDL1 COX7A2L NOA1 SFXN5 RECQL4 PTPMT1 C1QBP OXNAD1 NDUFV3 NMNAT3 ABCB8 AHCYL1 TIMM13 YBEY SLC25A53 COQ5 CMC2 SLC25A38 SLC25A15 SDR39U1 XPNPEP3 TIMM10 GLUD2 SPATA20 ATP5ME ETHE1 MT-CYB SOD2 DNAJC28 RARS2 ALDH4A1 MRPS18A EPHX2 HAGH VDAC2 ACSM2B NDUFAF8 ATP23 FABP1 MRPS33 TMEM14C MTFR2 PRDX6 PDPR PTGES2 TMEM126A QTRT1 COMTD1 MRPL27 APEX1 MTERF1 MFN1 TOMM5 MTX2 MYG1 GLS TIMM17A ACSM4 ETFDH AADAT TMEM126B TIMCC MIGA1 NDUFC1 ISCA2 TTC19 PTCD1 IMMP1L COX17 PET117 COQ2 YRDC SMIM8 TOMM70 SPTLC2 HTATIP2 ME3 KMO PRELID1 SLC25A18 ACOT13 LIG3 TFB1M TSFM
Column: 41398_2025_3425_MOESM2_ESM.xlsx-Sheet1-Symbol

Paper: PMC12198413
